Paper: PMC11541007
Source: Rummagene, which extracts columns of genes from supplementary tables. Genes are given as human symbols even where the study used another organism, and not in the table's order.

Column: 41380_2024_2586_MOESM2_ESM.xlsx-Table_1_Up-Unnamed_7
Genes (53): ABTB2, APOE, BAG3, BBS12, BRMS1L, CD276, CENPI, CLIP3, EDARADD, ERRFI1, EXTL3, FANCC, GPBP1L1, IFT81, ILDR1, ITGAD, KIF2A, KLHL25, KLHL32, MAP7, MATK, MCOLN3, MED18, NME4, NOX1, NR4A1, NR4A2, OPN3, PER1, PGPEP1, PIGF, PIM3, PLAUR, PROX2, RAB30, RBM4, RELN, RRAGD, SERP2, SESN1, SLC12A3, SLC16A9, SLC25A13, SLC26A2, SOCS3, STEAP3, STK11, TBC1D7, TET1, TRIM36, TRIM68, TTC8, UNC5CL
